Source: Rummagene, which extracts columns of genes from supplementary tables. Genes are given as human symbols even where the study used another organism, and not in the table's order.

Genes (7): CALR FDX1 IL6 JAK2 MPL MYC VEGFA
Column: Supplementaryfile1.docx-2-Target_gene

Paper: PMC13655011
